Paper: PMC13763951
Gene lists read by software from the paper's tables and supplementary files (Rummagene). Names were converted to human gene symbols, whatever the organism studied; row order is not kept.

Column: sciadv.aed3856_sm.pdf-2-BF1
Genes (24): ARHGAP11B, ASCL1, BCL11B, EMX1, EMX2, EN1, EOMES, ERBB2, FABP7, GFAP, HES1, HOXB2, INSM1, LHX1, NEUROD6, NEUROG2, POU3F2, PTEN, PTPRZ1, RBFOX3, SATB2, SMARCC1, TBR1, VIM
